Paper: PMC10806268 (part 117 of 167)
Source: Rummagene, which extracts columns of genes from supplementary tables. Genes are given as human symbols even where the study used another organism, and not in the table's order.

Column: mmc5.xlsx-h_all_v2022_1_Hs_symbols-Unnamed_475
Genes (384): AASDHPPT, ACR, ACSL5, ACTC1, ACVRL1, ADAMTS15, ADGRB3, AFF3, AHCYL1, AKAP8L, ALDH1A2, ALKBH7, AMTN, ANG, AP1G1, AP3B1, ARL5A, ASCL1, ASIC2, ATG9A, ATP1B2, ATP2A3, ATP2B4, ATP5MC2, ATP5MF, ATXN10, B3GAT3, B4GALT5, BBS4, BCL2A1, BHLHE40, BOK, BPIFB1, BRMS1, CARD11, CARMIL1, CASK, CASP3, CASQ2, CAV1, CAV3, CCL17, CCN1, CD177, CD27, CD44, CD47, CHIA, CHMP1A, CLDN1, CLDN11, CLEC12B, CNOT2, CNTF, CPLANE2, CRIPTO, CXCL5, CYB5R1, CYP4F12, CYTH4, DAZ3, DEFB106B, DKK3, DNAJC3, DPYSL5, DSTYK, DYTN, ECPAS, EHMT1, EIF2AK3, ELL3, ELOVL4, EMC6, ENPP2, ENTPD1, EPGN, FAM162A, FGB, FGF20, FGF21, FLOT2, FOXB1, FOXL1, FSCN3, FTO, FUT6, GABRA5, GARS1, GAS1, GAS6, GATA3, GATA6, GCDH, GCH1, GCLM, GHR, GIGYF1, GJA5, GJB1, GNA15, GPR3, GPR65, GPRC5B, GRB2, GRB7, GRIK3, H1-2, H2AC7, H3C3, H3C8, HCCS, HERC5, HIF1A, HK2, HLA-DOB, HLA-DRB5, HNRNPM, HNRNPU, HOXA5, HOXD13, HROB, HSF1, HSP90AB1, HSPA1B, HTR3A, IFNA4, IFNL1, IFT52, IFT56, IGF1, IGF1R, IGLL1, IKBKE, IL33R, IL4, INSM1, INSR, ITGAV, ITGB3, JAML, KAT2A, KAT6A, KCNA3, KCNH7, KCNJ8, KCNQ1, KIDINS220, KIF27, KIF5C, KIT, KITLG, KIZ, KLF4, KLHDC2, KLK1, KLRC2, KRAS, KRTAP5-9, LDHAL6B, LDHC, LDLRAP1, LEF1, LGMN, LHX1, LPXN, LRP5, LRSAM1, LTF, MAD2L1, MAFB, MAP3K11, MAPK7, MAVS, MCOLN2, MDK, MECP2, MED13, MEIS2, MELTF, METRN, MEX3D, MFAP4, MFHAS1, MGAM, MICAL2, MIDEAS, MLLT1, MLYCD, MOB1B, MRGBP, MRPL49, MRPS17, MRPS18A, MSRB1, MSX2, MT3, MT4, MTAP, MTERF1, MTHFR, MTSS2, MUC5B, MYBPC2, MYH6, MZB1, MZT1, NAE1, NAF1, NANOS3, NCAPD3, NCOA1, NDEL1, NDST4, NEK11, NFATC4, NFE2L2, NFKB1, NFRKB, NIN, NIPBL, NOL6, NOS3, NOX1, NPHP1, NRG3, NRN1, NRP1, NTSR1, NXN, ODF2L, OGT, OR1A2, OR2C1, OR2T6, OR51B4, OR51B5, OR56B1, OR5H2, OR6B2, ORM2, OSBPL2, P2RX1, PAFAH1B2, PANK4, PCK2, PCNA, PCSK9, PDE7B, PDGFRB, PES1, PEX11A, PEX7, PIF1, PINX1, PKD1L3, PKM, PLAUR, PLEC, PLEKHF2, PLPP2, POLR2H, POU2F3, POU4F2, PPARA, PPP2R5A, PPP3CB, PRDX5, PRKACA, PRKAG1, PRKAR1B, PRKCB, PRKCZ, PRLR, PROS1, PRXL2B, PSMA8, PSMC4, PTCD3, PTGS2, PTPA, PTPN7, PUM2, PYCR3, RAB14, RAB6B, RAB9A, RAD51, RAG2, RAP1A, RCVRN, RGMA, RHBDD2, RNFT2, ROCK1, ROCK2, RPS5, S100B, SAMHD1, SAV1, SCAF11, SCAI, SCAPER, SCARB2, SEC16B, SELENOS, SEMA5A, SEPTIN11, SEPTIN6, SERPINA9, SETDB1, SFN, SFPQ, SGMS1, SIK2, SLC1A1, SLC1A5, SLC25A21, SLC25A6, SLC8A2, SLC8A3, SLIT3, SMYD3, SNCA, SON, SOS2, SPAG8, SPDYC, SPHK1, ST6GALNAC3, STAT5A, STAT6, STAU2, STC2, STX4, STX8, STXBP1, SUCLA2, SYCP1, TAF7, TAS2R50, TBC1D22A, TBC1D5, TBX5, TBX6, TERF1, TESC, THRB, TLR4, TMEM127, TMEM14B, TMEM165, TNF, TNFSF13, TPCN1, TRAF6, TRIB2, TRPC1, TSPAN8, TTLL3, TULP3, TYRO3, TYROBP, UBE2I, UROS, USP1, USP13, USP17L2, VCAM1, VEGFC, VGF, VPS28, VPS33B, VPS4A, WDR91, WFDC11, WNT10A, WNT7B, WRAP73, XCL1, YBX3, YTHDF3, ZAP70, ZFP41, ZNF93

Column: mmc5.xlsx-h_all_v2022_1_Hs_symbols-Unnamed_476
Genes (387): ABHD17B, ABL2, ABR, ACO1, ACSM3, ADAMTS16, ADGRA2, ADGRB1, AGO2, AKAP5, AMPD3, ANKRD39, ANXA4, APOA1, APP, AQP8, ARF6, ARFGAP3, ARHGAP27, ASB4, ASPSCR1, ATF7IP2, ATG4B, ATP13A2, ATP1B3, ATP2B4, ATP2C1, ATP5MK, ATP6V0C, ATP6V1G2, B3GAT3, BANF1, BARHL2, BIRC2, BLOC1S6, BMP5, BMPR2, BOK, BSCL2, C3AR1, CAB39, CACNB4, CASP3, CAV1, CAV3, CBX7, CBY1, CCDC15, CCDC88C, CCNB1, CCT6A, CD14, CD28, CD2AP, CD36, CD3G, CD47, CDK5RAP3, CEP85, CER1, CHD7, CHIA, CHMP1A, CLDN1, CLDN9, CLEC5A, CLIC3, CNOT10, CNOT2, COL2A1, COQ8B, CRHBP, CRIPTO3, CX3CL1, CXCL9, CYREN, DAP3, DAZ2, DCPS, DCTN5, DDR1, DEFA1B, DEFB105B, DHX32, DISC1, DPF1, DRC4, DST, EIF3L, EIF4A1, EPS8L3, FAR2, FASTKD3, FGF20, FGF21, FGF23, FLCN, FLT4, FOXD4L3, FOXE3, FOXL2, FUT7, GABRA5, GABRA6, GAL, GART, GAS6, GBP7, GCDH, GCG, GCNT1, GHRL, GIT2, GJB2, GNAI1, GNL3, GORASP1, GPC1, GPR137B, GPR37L1, GPR4, GRAP2, GRB10, GRB7, GSK3A, GUCY2D, H1-3, H2BC1, H2BC26, H3C12, HELZ2, HERC6, HES1, HLA-B, HLA-DPA1, HLA-E, HOXA6, HOXB9, HSD17B6, HSF4, HSPA2, HTR1E, HTR4, HTRA1, IFNA5, IFNB1, IFT54, IGF2, IHH, IKBKG, IL27RA, IL4R, INCA1, INSRR, INVS, ITGAX, ITGB1BP1, ITPR1, JPH4, KBTBD6, KCNA4, KCNK2, KLK2, KLRB1, KLRD1, KNG1, KRI1, KRT1, LAMA2, LAT, LDLRAP1, LEP, LGMN, LIMK1, LIMS2, LIN52, LMNA, LPCAT1, LRP2, LTA4H, LTK, MAD2L1BP, MAP3K9, MAPK1, MAPK8, MARS2, MCMBP, MCPH1, MECP2, MED21, MEF2C, MEIS1, METTL3, MGMT, MICB, MIDN, MORC1, MRPL20, MT-CO1, MT-CO2, MTBP, MTHFD1, MTHFR, MTMR2, MTMR3, MX1, MYBPC3, MYH7, MYO19, MYRF, MZB1, NCBP1, NDRG2, NFKB1, NGEF, NGF, NIPBL, NME1, NOTCH1, NPBWR1, NPHS1, NPPC, NR1H4, NR3C2, NSD2, NSF, NTN1, NUDT15, NUSAP1, NVL, OPRK1, OR10AG1, OR2F1, OR2L3, OR3A1, OR4K5, OR51B2, OR52K1, OR8G3, OSM, OSMR, OVGP1, P2RX3, P2RX4, P2RX7, PABPC1, PAIP2B, PANK1, PCID2, PDE8B, PDGFRB, PDPK1, PDX1, PEDS1, PELI1, PER2, PEX10, PHF10, PIRT, PLAC8, PLEC, PLEK, POLR3E, POU2F3, PPARG, PPM1F, PPP1CB, PPP1R14B, PPP2R5A, PPP3CC, PRDM9, PRKAA1, PRKAR2A, PRKCG, PRKCI, PRKCSH, PROC, PSMC5, PTAFR, PYCARD, RAB17, RAB38, RAD52, RAE1, RAMAC, RAP1B, RAP1GAP, RCSD1, RELA, RET, RHOQ, RLIM, RNF148, ROCK1, RPL39L, RPS24, RRM1, RRP8, SACK1D, SCART1, SCN1B, SDC1, SEBOX, SEC31B, SELENOT, SEMA3G, SEMA4G, SERINC5, SERPINE1, SHC1, SIN3A, SKIC3, SLAMF7, SLC11A2, SLC12A8, SLC1A2, SLC1A6, SLC22A11, SLC25A14, SLC25A33, SLC26A4, SLC30A2, SLC30A6, SLC8A1, SLC9A1, SMAD3, SNAP91, SNTA1, SOCS1, SORD, SP1, STAP1, STAT5B, STAU2, STXBP2, SULT4A1, SUMO1, SUPT7L, TAF4B, TAFAZZIN, TAOK1, TAOK2, TBX1, TBX3, TBX6, TBXA2R, TCF21, TCTN1, TERF2, TIAM2, TLE4, TMSB15B, TNF, TOX3, TP63, TPR, TRAPPC14, TRIM61, TTLL12, TTPA, TWIST1, UBB, UBE2I, UBE2K, UFM1, UGT1A4, ULK2, USP22, USP29, USP9X, VCAM1, VIP, VPS37B, VPS4B, VRK1, WDR46, WFDC9, WIZ, WNT8A, XCL1, XCL2, XRCC6, YTHDC1, ZBTB7A, ZC3H8, ZFP36L2, ZNF557

Column: mmc5.xlsx-h_all_v2022_1_Hs_symbols-Unnamed_477
Genes (382): ABCB11, ABHD14B, ABHD3, ABI2, ABR, ACTC1, ACTN3, ACTR5, ACVR2B, ADAMTS17, AGFG1, AGK, AK5, AKAP6, AKAP8L, AMIGO1, AMIGO3, AMPD2, ARG1, ARHGAP11A, ARHGAP29, ARHGAP44, ARID1A, ARL2, ARL5A, ARPIN, ASAH2B, ATM, ATP2B1, ATP4A, ATP5MC3, ATP6V1H, AUNIP, BCL10, BCL2L1, BCL9L, BCS1L, BIRC3, BIRC5, BLOC1S4, BLOC1S6, BMAL1, BRD3, BRSK2, BSN, C19orf12, C4A, CADPS, CASR, CATSPERE, CAV2, CCN1, CCNF, CD180, CD19, CD320, CD34, CD4, CD80, CDH20, CDH26, CDK16, CDT1, CDYL, CGNL1, CHD9, CLIC3, CNOT12, CNOT2, CPAP, CPEB1, CRACR2A, CRLF1, CSRNP1, CX3CL1, CXXC1, DCHS1, DDX28, DEPTOR, DIABLO, DMRTA2, DUSP16, EIF4ENIF1, ENPP2, ESAM, FASTKD4, FBXL2, FES, FFAR2, FOXL2, FOXN1, FUT8, FXYD2, FZD3, GABPA, GABRB1, GABRB2, GABRQ, GAD1, GAPDH, GATA1, GATA3, GATA4, GBA1, GCG, GCGR, GCK, GCKR, GHRL, GIT1, GJB3, GLI3, GLS2, GNAI2, GNL3, GOLGA7B, GOLGA8B, GOSR1, GPR55, GPRC5B, GPS1, GRB14, GRIA1, GRIK4, GRM5, GSK3B, H1-4, H3C10, H4C15, H4C3, HARS2, HECW2, HELB, HEY2, HEYL, HLA-A, HLA-DOA, HLA-DPB1, HLA-F, HNF1B, HOXA7, HSD17B6, HSF1, HSPA1A, HTR2A, HTR5A, IFNA6, IFNL1, IFT122, IFT172, IL1A, IL4I1, IL5, INPP5K, INTS3, INTU, IPO5, IRF6, IRS2, ITGB1, ITPR2, JAK1, JMJD1C, KAT2B, KCNA5, KCNQ1, KCNT2, KCNV1, KDR, KIF26B, KLF15, KLHL20, KLHL31, KLRC1, KNG1, KRT2, LAMA3, LARP7, LEF1, LIMS1, LMAN1L, LONP1, LRP4, LRP8, LRRK1, LTBP3, MAP3K10, MAP3K19, MAP3K3, MAP3K4, MAPK11, MARCHF1, MARK4, MEIS1, MEIS2, MEX3C, MFSD8, MIF, MKRN2, MLH1, MLLT6, MMP8, MSMO1, MSRB1, MSTO1, MT-ND3, MTA2, MTCP1, MTF1, MTHFR, MX2, MYH1, MYH8, MZT2B, NFKBIL1, NGEF, NID1, NIN, NIPBL, NONO, NOTCH1, NOX1, NPBWR2, NPHP1, NPR2, NR1H2, NR4A3, NRCAM, OAZ1, OBSL1, OC90, OPRL1, OR2B6, OR2H2, OR3A2, OR4C5, OR52I1, OR52P1, OR5B21, OR5J2, OVOL1, P2RX1, P2RX4, P2RX7, PAFAH1B1, PAK2, PAK6, PCBP4, PCDHB14, PDCD5, PDX1, PECAM1, PEX12, PGM2, PHOX2B, PKD2L1, PLEKHG5, PLGLB2, PLK1, PLPP3, POT1, PPEF2, PPIP5K2, PPM1F, PPP2R5D, PPP4C, PRKAA2, PRKAR1A, PRKCB, PRKCD, PRKCQ, PRKCZ, PROX1, PSG9, PSMC6, PTGES, PTPN1, PTPRC, PUM1, PYGO2, RAD9A, RAP2A, RAPSN, RARA, RBPJ, RBX1, REEP2, RGS9BP, RNF181, RRM2, RTN4R, RUBCN, RWDD1, S100A1, SCYL2, SDC2, SEMA6A, SEPTIN8, SERPINE1, SERPINF2, SGK1, SHH, SIDT2, SIRT4, SLC13A3, SLC17A5, SLC1A7, SLC25A20, SLC40A1, SLC8A3, SLC9A2, SLF2, SLIT2, SMAD4, SMG5, SOD1, SORT1, SP100, SPAG1, SPAG16, SPAM1, SPDYE4, SPECC1, SPEN, SPX, SRC, STC1, STK3, STOML2, STXBP3, SULF1, TACR2, TAF5L, TARBP2, TBC1D10A, TBK1, TBX15, TBXA2R, TBXAS1, TERT, TFAP4, TGFB1, THADA, TIPE3, TMEM108, TMEM87A, TNF, TNFAIP3, TNFSF11, TOP1, TRIM5, TRIM72, TRIM75, TRPV1, TTC28, TTR, TUT7, UBE2L3, UBE2W, UBR5, UGT1A1, UMOD, UQCC2, UQCRQ, USP15, USP27X, VCP, VPS4A, VPS4B, WEE1, WNT10B, WNT3A, WNT8B, WTAP, XPNPEP1, YWHAB, ZDHHC2, ZMAT5, ZMIZ1, ZNF337, ZNF345, ZNF777

Column: mmc5.xlsx-h_all_v2022_1_Hs_symbols-Unnamed_478
Genes (384): ABCC8, ACAT2, ACE2, ACSF2, ADAM17, ADAMTS18, AGMO, AHCYL2, AIDA, AKR1C3, ALPK1, ALX3, ANKH, ANKRD27, ANXA1, APOA2, APOH, AQP9, AR, ARG1, ARG2, ARHGAP12, ARHGAP35, ARHGEF11, ARK2C, ARMC1, ARNT, ASIC5, ATG13, ATP13A5, ATP2B2, ATP2C1, ATP4B, ATP6V0A1, ATP6V1C1, BACE1, BAG4, BAIAP3, BCL9L, BICRAL, BLOC1S1, BMP4, BMP6, BMPR2, BPGM, BSG, C4B, CAB39, CACNA1A, CALCR, CALM1, CATSPERD, CAV3, CCDC88B, CCL19, CCND2, CD19, CD38, CD74, CD86, CDC7, CDK12, CDY2A, CEACAM16, CHCHD6, CHD9, CHP2, CLASP1, CNOT3, COL14A1, CRLF1, CRLF3, CSMD1, CUBN, CUZD1, CXCL12, CYFIP1, DAZ4, DDI2, DET1, DHH, DHRS7B, DHX34, DIRAS2, DISC1, DLL1, DYNC1H1, EIF2AK1, ESYT3, EXOSC2, FBXL8, FBXO31, FBXO7, FBXW7, FCHSD1, FGF21, FKBP10, FMR1, FOXJ1, FOXP3, FTMT, GABPB1, GABRB2, GAD2, GATA2, GATA3, GATA6, GCDH, GCH1, GCKR, GCNT2, GCNT7, GET4, GFI1, GLA, GLO1, GLRX5, GLTP, GNAI3, GNL3, GOLGA2, GPR4, GRB7, GRIA2, GRIK5, GRM5, GSTP1, GYG2, H1-5, H3C2, HAUS7, HECW2, HEPACAM2, HES5, HESX1, HHATL, HK1, HLA-B, HLA-DQA1, HLA-DRA, HLA-G, HNRNPLL, HOXA9, HPS6, HS3ST6, HSF2, HSPA1B, HSPA8, HTR6, HUS1, IER3IP1, IFNA7, IFNG, IGSF9, IL1B, IL23R, IL26, IL36RN, IL6, IMP4, INPP5E, INPP5J, INVS, IRAK2, ITGB2, ITPR3, KANK3, KAT6A, KCNA6, KDR, KIR2DL4, KLRC2, KMO, KRT3, KRT76, LAG3, LAMA4, LAMTOR3, LHX2, LIMK2, LIN28A, LIPA, LOXL2, LOXL3, LPA, LRP5, LSM3, LY6G5B, LYN, MAP3K11, MAP3K5, MAPK9, MBD2, MCU, MED14, MEIS2, MEN1, MET, MFF, MITF, MMP12, MOS, MRPL57, MS4A1, MT-ND4, MT-ND6, MUSK, MYBL2, MYC, MYH2, MYLK3, MYOZ2, NDUFA1, NEDD4, NELFB, NHERF1, NKD1, NKX2-2, NMB, NPAS2, NPC1, NPHP4, NPHS1, NPRL3, NR3C1, NSG2, NSUN5, NT5E, NTRK1, NTSR2, NUCKS1, NUMB, NUP155, NUPR1, OAZ2, OPRM1, OR1C1, OR1J4, OR51D1, OR51G1, OR51G2, OR8U8, OSGEP, P2RX5, P2RX7, P2RY1, PAEP, PARG, PARP9, PASK, PCDHB13, PDCD4, PDLIM1, PDLIM7, PDZK1, PEX13, PITPNM1, PKD2L2, PLA2G3, PLCB1, PLGLB1, PLN, PMEPA1, PNPT1, POPDC2, PPFIA1, PPP2CA, PPP2R2D, PPP3CA, PRELP, PRKAG3, PRKAR1A, PRKAR2B, PRKCD, PRKCE, PRKCZ, PRKD2, PRLHR, PRM2, PRRT1, PSAP, PSEN1, PSMD1, PTGDR, PTPN2, PTPN9, PTTG1, RAD17, RAPGEF1, RARB, RBBP8, RCC2, REPS2, RFK, RGCC, RGN, RHOA, RNASEK, ROCK2, RTP2, RWDD1, SAG, SAMHD1, SCD, SEC22B, SEPTIN3, SESN2, SIRT1, SKA2, SLA, SLC35A3, SLC39A10, SLC3A2, SLC6A1, SLC7A7, SLC9A3, SLX1B, SMAD7, SMO, SOCS1, SOCS5, SOD2, SPAST, SPEF2, SPHK1, SRC, SRPK2, STAP1, STAT3, STK4, SUFU, SUMO4, TAF4, TAFAZZIN, TAOK2, TBC1D7, TBX3, TCF15, TCF21, TEK, TFDP3, TFF2, TFPI, TK1, TMEM231, TMTC4, TNFAIP6, TNR, TOP1, TOP2A, TRIM27, TRRAP, TRUB2, TSC1, TSPAN13, TSPAN17, TTLL13, TUBG2, TWF1, TYR, UBASH3B, UBE2N, UBE2Q1, UBE3D, UGT1A3, USF1, USH2A, USP3, VAMP2, VDAC2, VMP1, WHRN, WNT10B, WNT5A, WNT7A, WWOX, XBP1, XIAP, XPNPEP2, YTHDF2, ZBTB7A, ZNF219, ZNF445, ZNF473

Column: mmc5.xlsx-h_all_v2022_1_Hs_symbols-Unnamed_479
Genes (381): ABCA5, ABCG1, ACBD3, ACR, ACTL6B, ACVRL1, ADAMTS19, ADGRB1, AGO2, ALKAL1, AMELX, ANXA2, AP3D1, APP, ARC, ARF6, ASAP1, ASCL1, ATG10, ATP2B3, ATP5F1A, ATP5ME, ATP8A2, ATXN2, AURKB, AXIN2, BAD, BCL2L2, BECN2, BIN1, BIRC5, BLOC1S1, BLOC1S3, BMP2, BMPR1A, BRCA1, BRSK2, C1QC, C4BPA, CAMK4, CASK, CBL, CBLC, CCL21, CCNB1, CCND3, CCZ1, CD2, CD22, CD36, CD3D, CD47, CD70, CDC16, CDC42BPG, CDC45, CDK17, CDKL5, CDT1, CEACAM1, CEP97, CFAP44, CHD1L, CHMP4C, CHST2, CKAP5, CLCA2, CLDN11, CLEC12B, CLEC9A, CLIP3, CLRN1, CNGA1, CNOT4, COA8, CPXM1, CRACR2A, CRNN, CUBN, CXCR3, CYFIP2, CYP26B1, DCSTAMP, DICER1, DIP2B, DISC1, DSN1, DUOX2, DUSP22, EAF2, EI24, EIF2S3B, EIF4A3, EIF5A2, ELMO2, EMC4, EPHB3, FGF20, FURIN, GAK, GALR1, GAREM1, GAS2, GATA1, GATA3, GBP2, GCG, GCK, GCLC, GCSAM, GDPD5, GEN1, GFER, GHRL, GJB5, GNAL, GNB2, GPC3, GPER1, GRHL2, GRIA3, GRIN1, GRN, GSC2, GSK3A, GTF2H2, HCFC1, HFE, HK2, HLA-DQA2, HLA-DRB1, HNF1B, HOOK1, HOXA10, HSF4, HSPA13, HSPB1, HTR7, HYAL1, HYPK, IFNA8, IFNE, IFNGR1, IFT74, IHH, IL2, IL6R, INKA2, INPP5K, IRF3, IRGC, IRS2, ITGA2, ITGB3, JADE2, KALRN, KAT2A, KCNA1, KDM1A, KDM3B, KHSRP, KIT, KITLG, KL, KLF3, KLF4, KLF9, KLRC3, KMT2A, KPNB1, KRT4, KRT71, KYNU, LAMA5, LAMTOR2, LARS1, LATS2, LCN1, LHX9, LILRA3, LPL, LRP1, LRRC8A, LTBP3, LY6G6D, MACROH2A2, MAGEA3, MAP2K4, MAPK10, MARCHF2, MARVELD3, MDN1, MED23, MELTF, MEOX1, METTL8, MNDA, MRPL13, MRPS18A, MST1R, MYD88, MYH3, MYH9, NABP2, NDUFA2, NDUFS7, NEDD8, NHP2, NIPSNAP2, NKD2, NKX6-1, NLGN2, NMBR, NOX1, NPM1, NR1H4, NRP1, NRXN3, NTN1, NUBPL, NUDT19, NUMB, OAZ1, OLAH, OLR1, OOEP, OPRM1, OR10H5, OR11H2, OR14A2, OR1A2, OR2M4, OR4C3, OR51E2, OR52N1, OR8U9, ORAI2, P2RX6, P2RX7, P2RY2, PAFAH1B1, PAM, PARP16, PBK, PCDHB11, PCGF2, PCK1, PCSK1, PDE3B, PDE5A, PDPK1, PDZD7, PECR, PEX14, PIGT, PIRT, PLEKHG4, PLOD3, PLS1, PML, PMPCB, POT1, PPARD, PPIA, PPP1R12A, PPP2R1A, PPP3R1, PPP4C, PPT1, PRDX2, PRKAR1B, PRKDC, PRTG, PSMD2, PTGDS, PTPN6, PTPRD, RAB11FIP3, RAB3GAP2, RAD21, RARG, RGP1, RGS14, RHOH, RMP64, RNF112, RNF31, ROR2, RPS6KA5, RPS7, RYR1, S100A10, SASH1, SDF4, SEH1L, SELENOS, SEMA6A, SERPINF2, SF3B3, SH3YL1, SHANK3, SHOX2, SHPRH, SIN3A, SIX4, SLBP, SLC10A6, SLC1A1, SLC25A1, SLC43A1, SLC45A3, SLC5A1, SLC6A3, SLC7A6, SLC9A5, SOD1, SOD3, SRC, SRP68, SRSF11, STC2, STK17B, STK3, SUFU, SUZ12, SYDE2, SYT7, TACR1, TAOK2, TCF21, TCP11, TET1, TFDP2, TGFB1, TGFB2, THBS2, THEMIS, THOC2, TIMM10B, TJP3, TK2, TKFC, TLE6, TLN2, TMEM108, TMEM223, TNFSF10, TNN, TOP2A, TOP2B, TPM1, TRIM28, TRIM39, TRIM77, TRPV2, TRPV4, TSPAN13, TYMS, TYRP1, UBASH3B, UCN, USF2, USH2A, USP46, USP7, VAMP2, VAV3, VPS33B, VPS4A, WDR11, WFS1, WNT11, WNT5B, WNT9B, WWTR1, XCR1, YES1, YWHAG, ZDHHC20, ZFHX3, ZNHIT3

Column: mmc5.xlsx-h_all_v2022_1_Hs_symbols-Unnamed_480
Genes (378): ABCB10, ABI3, ACHE, ACTC1, ACVR1, ACVR2A, ADAMTS2, ADCY10, ADIPOQ, ALDH1A2, AMBP, ANGPT1, ANKRD1, ANKS4B, ANXA11, AOAH, AP5S1, APOA4, APOC4, ARFGAP3, ARHGEF17, ASCL1, ASPDH, ATP11B, ATP2B1, ATP2B4, ATP5PF, ATP8B4, BCAR1, BCCIP, BCL2, BFAR, BMI1, BRAF, BRCA2, C4BPB, CABYR, CACNA1B, CACNG5, CAMK2A, CAMSAP3, CBLB, CCDC102A, CCNA1, CCT6A, CD27, CD3E, CD40, CD74, CDA, CDC7, CDK18, CDK5RAP2, CEACAM1, CELF4, CENATAC, CEP290, CFHR4, CHMP3, CHRNA6, CLEC6A, CLPB, CNOT12, CNOT7, COBL, CRCP, CRNN, CSF1, CTC1, CXCL10, CXCL9, CYB5R4, CYP4F2, DCDC2, DDX23, DISC1, DMTN, DRC4, DSTYK, EFTUD2, ELMOD3, EPC1, EPHA10, FAM162A, FANCL, FBXL13, FGF21, FGF22, FGFRL1, FN1, FOXC2, FTO, GAPDH, GATA2, GATA4, GBP4, GCK, GCKR, GCNT2, GDF6, GFI1, GFI1B, GGT1, GHRL, GLB1, GNAO1, GNG12, GOSR2, GPAT4, GPHRB, GPR6, GPSM3, GRIA4, GRIN2A, GSK3B, GTF2A1, GTF2H5, H3C12, HAS2, HCLS1, HDAC10, HES5, HIP1R, HIPK2, HLA-DQB1, HLA-G, HOXA13, HSP90AB1, HSPB2, HSPBP1, HTRA2, HUS1, ICMT, IFNA10, IK, IKBKB, IKBKE, IL27RA, IL2RA, IL6ST, INCA1, IP6K2, IRF5, ISG15, IST1, ITGA5, ITGB4, JAM3, KCNA2, KCNA7, KCNAB2, KCNQ4, KIF18A, KIFC1, KLRD1, KMT2E, KRT1, KRT5, KSR2, LAG3, LAMB1, LAMP1, LATS2, LAX1, LCN2, LLGL1, LPXN, LRP6, LRRTM3, LSM6, LTF, MAGEA6, MAP1LC3A, MAP4K4, MAPK1, MAPK13, MED17, METRNL, MFNG, MIA, MIF, MKKS, MMP26, MMP9, MOG, MOV10, MOXD1, MR1, MRPL33, MRPS10, MSL1, MSX1, MTERF3, MYH4, MYLK, MYO1C, MYOD1, NAB2, NAF1, NAGLU, NDUFA3, NEU2, NFKBID, NIBAN2, NME2, NODAL, NOX4, NPM1, NPNT, NPPC, NPTX1, NRP1, NRXN1, NTSR1, NUMBL, NUP54, NUP93, OAZ2, OGDHL, OPRK1, OR10H3, OR2F1, OR2L2, OR2M2, OR4P4, OR4S1, OR51B4, OR52A5, OR5AL1, OR9G9, OSBP, OTUB2, OVOL1, P2RY4, P2RY6, P4HA2, PARP6, PBRM1, PCARE, PCDH7, PCDHB10, PCK2, PDHA1, PECAM1, PFDN1, PFKFB1, PGAM4, PGD, PHF21A, PIK3C3, PINK1, PKN1, PLA2G2C, PLA2G3, PLK1, PLS3, POPDC3, PPARG, PPP3R2, PPP4C, PREX1, PRG2, PRKACA, PRKD1, PRKG2, PRR5, PRSS2, PSMA3, PSMD3, PTAFR, PTBP1, PTGER4, PTPN11, PTPRF, PYDC1, RAB22A, RAB23, RAB5A, RAB8B, RAD21, RAD51, RB1, RBMX, RGCC, RGMA, RIPK2, RNF112, ROM1, RPS13, RPS17, RTN4R, RYR2, SCARF1, SCP2, SDHA, SEMA6D, SESN2, SIN3A, SLC11A1, SLC13A2, SLC25A12, SLC25A23, SLC26A6, SLC4A4, SLC5A2, SLC8A2, SMARCA4, SNAI2, SNAI3, SNAP25, SOS1, SPIDR, SPRY4, SRC, SRP72, ST6GAL1, STK11, STK4, STN1, SUN1, SUN2, SVIP, SYDE1, SYT13, TACR3, TAF7, TAOK1, TAS1R2, TBC1D16, TBC1D26, TBC1D4, TCF12, TCTN1, TDRD7, TESK1, TFAP4, TGFB1, TGM2, TH, TIMM10B, TIMM13, TKT, TMEM165, TNFRSF21, TOP2B, TP53, TRAPPC1, TRIM34, TRIP4, TRPV5, TUBG2, TWNK, UBAP1, UCN, UCN2, UFM1, VAMP7, VAMP8, VAV2, VAX2, VDR, VEGFA, VLDLR, VPS52, VWA1, WNT2B, XBP1, XCL2, ZAP70, ZC3H12A, ZC3H7A, ZDHHC24, ZEB1, ZFAND2A, ZNF16, ZNF335, ZNF473, ZNF521

Column: mmc5.xlsx-h_all_v2022_1_Hs_symbols-Unnamed_481
Genes (376): AACS, ACSBG1, ACSBG2, ACSS2, ADAMTS20, AGBL3, AGMO, AICDA, AKR1C4, ANAPC15, ANKRD17, ANKRD53, AP3B1, AP3D1, APOA1, APOD, ARHGEF10, ASAH2, ASCL1, ASCL2, ASPM, ASTN2, ATP2B4, ATP6V1A, BAIAP2L2, BAP1, BDH2, BECN1, BET1L, BEX3, BID, BIRC5, BLOC1S6, BMP2, BNIP2, BRSK2, BTBD8, C2CD2L, C5, CACNA1C, CACNG4, CAMK2B, CASP2, CASP9, CBX5, CBY1, CCNB1, CCNG1, CCR2, CD200, CD28, CD40LG, CD81, CFAP45, CFHR5, CHMP2A, CHMP5, CLDN20, CLXN, CNOT10, CNTN6, CPEB4, CPPED1, CSF2, CTIF, CXCL11, CXCL17, DACT1, DEK, DERL3, DGAT1, DHTKD1, DIP2B, DISC1, DPF2, DROSHA, ELMO1, ENPP1, EPDR1, EXOSC9, FAM20C, FBXO5, FERMT3, FGF3, FOXN2, FURIN, FUZ, G3BP2, GABARAP, GABRB3, GATA4, GCAT, GCG, GCLM, GCNT1, GDF1, GDF2, GDF5, GLI2, GNAI2, GNAQ, GORASP2, GPC3, GPR31, GPR63, GRID1, GRIN2A, GRIN2B, GSTP1, GTF2B, GTF3C5, GTPBP2, HAMP, HAND2, HAUS5, HAVCR1, HAVCR2, HCK, HDAC1, HLA-DQB2, HLA-E, HLX, HMGCR, HMOX1, HMOX2, HOXB1, HTR3B, HYAL2, ICAM1, IFNA13, IGF1, IL19, IL1A, IL23A, IL2RB, IL7, INPP5K, IRS1, ITGAX, ITGB1BP1, ITGB5, KANK2, KCNA10, KCNA3, KCNK4, KCNQ5, KITLG, KLF15, KMT2D, KNL1, KRT4, KRT6A, LAIR1, LAMA1, LAMB3, LCP2, LIG3, LILRA5, LMX1A, LRP5, LTA, LY6H, MAGOH, MAP2K1, MAP4K4, MAPK3, MAPK4, MED26, MEX3C, MGARP, MILR1, MKKS, MMP1, MMP28, MNAT1, MORC3, MSL1, MT1A, MT3, MYH6, MYO1E, MYO3A, MYOD1, MYOG, NAGPA, NANOS2, NARS1, NBN, NDC1, NDRG4, NDUFA5, NEURL2, NEXN, NFE2L2, NOCT, NOG, NOS1AP, NOS2, NOTCH1, NOX3, NOX4, NT5E, NTN1, NTRK1, NTRK3, NUP205, NUPR1, ODC1, OPRL1, OR10G6, OR10H2, OR2B6, OR2K2, OR4C13, OR4C15, OR51B2, OR51B6, OR6B2, ORC5, OXCT1, OXSR1, OXT, PAFAH1B2, PCARE, PCDHB9, PCNP, PCSK1, PCSK2, PDE4DIP, PDE8B, PDGFRB, PDHA2, PECAM1, PFDN2, PFKFB1, PFKFB2, PGK1, PHF10, PIAS1, PIK3R1, PINK1, PIP4K2B, PLA2G2F, PLN, PPP1R3F, PPP5C, PRKACB, PRKAR2A, PRKD1, PRKDC, PRKG1, PRORP, PRPF40A, PSMC2, PSMD12, PTEN, PTF1A, PTPRG, PTTG1IP, RAB8A, RAB8B, RAC1, RAD51C, RB1CC1, RDX, RHOA, RHPN2, RMDN3, ROCK2, RPE, RPL35A, RPS14, RYR3, SAR1A, SDF2L1, SDHB, SEH1L, SEMA3F, SEMA4C, SEMA4G, SEMA5A, SERGEF, SERPINA5, SF3B5, SHANK3, SHKBP1, SIK3, SIT1, SLC12A1, SLC16A6, SLC1A1, SLC1A4, SLC30A1, SLC5A11, SLC5A3, SLC8A1, SLIT2, SMARCB1, SNCA, SOX13, SOX2, SPAG6, SPATA7, SPDEF, SRI, SRL, SRPK3, SRR, SS18, SSTR2, ST3GAL1, STAP1, STAT3, STIL, STIM2, STRA6, SUPV3L1, SYAP1, SYK, SYNGAP1, TACSTD2, TAOK2, TARDBP, TBC1D23, TCF21, TFAP2A, TFPI, TGFB2, TGS1, TIMELESS, TIMM10, TIMM13, TIPARP, TKFC, TLR3, TMSB4X, TNFRSF11A, TOP3A, TP53, TPR, TRIM37, TRIM46, TRIM61, TRIM68, TRPV4, TSPAN13, TSPAN8, TSPO, TTI2, TTLL1, TUBGCP4, TWF1, UBQLN4, UQCC3, UTP15, VAMP4, VCAM1, VEGFA, VHL, VIM, VPS36, VPS54, VTN, WAC, WDR33, WEE2, WNT3A, WNT5A, WNT9A, YBX1, ZBTB16, ZDHHC23, ZNF292, ZNF317, ZNF598, ZRANB2

Column: mmc5.xlsx-h_all_v2022_1_Hs_symbols-Unnamed_482
Genes (376): ACLY, ACOT1, ACTBL2, ACTN2, ACTR8, ADAMTS3, ADGRE2, ADIPOQ, ADNP, ADRB2, AIFM1, AIMP1, AKAP12, AKIRIN1, AMN, AMPD3, AP2A2, AP2M1, APOA2, APOE, APPL1, ARNT, ASF1B, ATF1, ATF7IP2, ATP4A, ATP6V1B1, ATXN10, AURKA, AXL, BACE2, BAIAP2L1, BANF1, BCL10, BCLAF3, BICD1, BNIP3, BRCC3, BRD4, BRME1, BST2, BTG1, C1GALT1, C5AR1, C6orf120, CACNA1E, CACNG5, CALM1, CAV1, CBFA2T3, CCDC92, CCND1, CCNE1, CCNH, CD40LG, CD86, CELSR1, CHST8, CKLF, CLDN11, CLPP, CNOT2, COL4A1, CPAP, CRIPTO, CSF3, CSNK1G1, CTSW, CUTC, CYRIB, DACT1, DERA, DIXDC1, DNAJC6, DOCK2, DOCK6, DPH5, DPP10, EIF2AK4, EIF4H, ELOVL3, EMC10, ERAP1, EXOSC5, FARP2, FAS, FATE1, FBXO5, FLT1, FNIP1, FOXE1, FOXO4, FSCN2, FXR1, GABRD, GAK, GAPDH, GATA6, GATM, GBA1, GCG, GCH1, GCK, GCLC, GCNT2, GDF2, GGTA1, GHSR, GLDC, GLI3, GNAI3, GNAS, GNB4, GPR32, GRAMD1C, GREM1, GRHL1, GRID2, GRIN1, GRIN2C, GRXCR1, GTF2H1, GTF3C4, GTSE1, H4C11, HAND2, HAP1, HARS2, HDAC2, HINFP, HLA-DRA, HLA-F, HMGB1, HMOX1, HOXB2, HSD17B6, HSP90AA1, HTR2A, ID2, IFNA14, IL1B, IL2RG, IL36RN, IL7R, INHBE, INKA1, INO80B, IRF8, ISLR2, ISY1, ITGA2, ITGB1, ITGB6, KAT6B, KAZN, KCNA4, KCNB1, KCNMB3, KDM7A, KRT10, KRT6B, LCAT, LEP, LFNG, LIG4, LIMS1, LPXN, LSM1, LXN, LZTR1, MAP1A, MAP2K2, MAPK1, MAPK6, MAPKAPK2, MARCHF2, MARS1, MATR3, MBTPS1, MCHR1, MED27, MITF, MME, MMP2, MMP3, MNT, MRPL19, MT1B, MYADM, MYBL2, MYC, MYH7, MYOG, MYOT, NCBP1, NCBP3, NCOA2, NDN, NDRG4, NDUFAF5, NOTCH2, NPTN, NR2E1, NR4A1, NTHL1, NTRK2, NTSR1, NUCLEOLIN, NUF2, NUP153, OBSL1, OCA2, OGT, OPHN1, OPRM1, OR10H1, OR1J4, OR4C12, OR4C5, OR4F5, OR51M1, OSBPL2, OXTR, P2RX3, PAFAH1B3, PAK1, PAX8, PCDHB6, PCGF2, PCSK6, PDE1A, PDGFRB, PDK2, PDLIM2, PER2, PFDN4, PFKFB2, PHB1, PHF14, PHF2, PIEZO1, PIK3R2, PIK3R3, PISD, PITHD1, PKN3, PLXNB3, PNP, PPP3CA, PPP3CB, PPP4R3A, PPP5C, PRKAA1, PRKAR2B, PRKG2, PRLR, PTPRC, PTPRO, PYCARD, QPRT, RAB23, RAB37, RAD51B, RCC2, REEP2, REST, RHOB, RNF115, ROCK2, RPS14, RPS26, RPS6KC1, RRAGA, RRM2, RTN4, S100A1, SDCBP, SDHC, SEC24B, SEMA4A, SERP1, SERPINE1, SGMS1, SIGLEC15, SIN3A, SIX1, SIX4, SLC10A5, SLC12A2, SLC16A5, SLC1A1, SLC1A2, SLC24A1, SLC25A36, SLC2A9, SLC30A2, SLC5A4, SLC6A6, SLC8A3, SMG7, SMOC2, SNAI1, SNAPC1, SNRNP40, SNX4, SOX9, SPG11, SPINK14, SPINK6, SPSB3, SPTBN4, SREBF1, SRPX, ST3GAL2, STBD1, STK11, STRN3, SUN1, SYN1, SYN3, TBC1D10A, TBC1D3F, TFAP2A, TFAP4, TGFB1, TGFB3, THRA, TIMM10, TIMM9, TLR9, TM7SF3, TMEM102, TMEM98, TMF1, TMSB4Y, TNFAIP8, TPD52, TPI1, TRAPPC2L, TRAT1, TRIM39, TRIM45, TRIM75, TRMT10A, TSNAX, TSPY1, TSSK3, TUBGCP4, TWSG1, TXK, TXNDC8, UBB, UBR7, ULK4, UTP14C, VCPIP1, VEGFC, VGLL4, VPS33B, VWF, WAC, WASHC2A, WDPCP, WFS1, WNK1, WNT1, WNT4, WNT9B, WRNIP1, ZBTB7A, ZDHHC21, ZNF181, ZNF207, ZNF426, ZNF521, ZP3

Column: mmc5.xlsx-h_all_v2022_1_Hs_symbols-Unnamed_483
Genes (378): ACADVL, ACBD7, ACOT6, ACSM2B, ACTB, ADAMTS4, AIM2, ALPK1, AP3B1, APH1A, APOO, ARFGAP3, ARHGAP24, ARHGEF10, ARHGEF2, ARID1B, ATIC, ATP2B1, ATP4B, ATP5IF1, AURKC, B4GALNT1, B4GALT1, BACH1, BAK1, BAMBI, BBS9, BCAS3, BCL2L1, BCL2L13, BIN1, BMP4, BPIFA1, BRCC3, BRINP3, BRS3, C6, CACNA1F, CACNG4, CALR, CAMK2D, CAPZA3, CARD10, CAV2, CAV3, CCDC141, CCL19, CD200, CD244, CD44, CDK1, CEP295, CFP, CHAC2, CLEC2A, CNOT3, CSH1, CXCL8, CYP4X1, DCAF6, DHRS7B, DHX33, DMAC2L, DNAAF19, DPF2, DYNC2H1, EHD3, EIF2A, EPHA10, ERLEC1, ESAM, EVI5, EZHIP, F8A1, FBXO27, FBXO48, FBXO5, FEZ2, FEZF1, FLT3, FOLR1, FOS, FOXH1, FZD5, FZR1, GABRE, GAL, GALNT11, GAP43, GBA1, GBP1, GCK, GCLM, GDF1, GDPD3, GIT1, GJB2, GLB1, GNAT1, GPR21, GREM1, GRIN2A, GTF3C3, H3C4, HCN3, HDGF, HERPUD1, HLA-DRB1, HLA-G, HMGB2, HMOX2, HOXB3, HSP90AB1, HSPA8, HTR2C, IFNA16, IHO1, IL1B, IL1RAP, IL2, IL20, IL33, IL4, INTS13, ISG15, IST1, ITGA4, ITGB1BP1, ITGB8, JAM3, JCAD, KAT2A, KAT2B, KCMF1, KCNA5, KCNAB3, KCNC1, KCNE2, KCNK4, KHSRP, KIF13A, KIF18A, KLRD1, KRT7, LAPTM5, LAT, LBP, LCT, LEPR, LGALS9B, LHX1, LHX3, LRP2, LSM14A, LTA, LTBR, LTF, MAGED1, MAP2K3, MAPK11, MAPK12, MAPK13, MAPK3, MAPK7, MAPK8IP1, MAPT, MBL2, MED7, MINK1, MLF1, MMEL1, MMP9, MNT, MPC1L, MPIG6B, MSH2, MSTN, MT1E, MYD88, MYH8, MYH9, MYT1L, NAIP, NASP, NCF1, NCKIPSD, NDUFA6, NDUFC2, NF1, NHLRC3, NOD2, NOL11, NPBWR1, NSFL1C, NTRK3, NUP133, NVL, ODF1, OPLAH, OR10G6, OR10H3, OR2A4, OR2M4, OR4A5, OR51Q1, OR52K1, P2RX1, P2RX4, P2RX7, P2RY12, P2RY13, PAFAH1B1, PAN2, PARP9, PAXBP1, PCDHB15, PCDHB4, PCOLCE2, PCSK1, PCSK9, PDCD5, PDE1C, PDE2A, PDE5A, PDHB, PDK4, PEG3, PEX1, PFDN5, PFN2, PHPT1, PHYH, PIDD1, PIF1, PIK3CA, PIP5K1C, PKD1, PLPPR4, PML, PNP, PPM1F, PPP1CB, PPP1R13B, PPP2R2B, PPP3CC, PRDX5, PRKAA2, PRKDC, PROK1, PROX1, PSEN1, PSMB8, PSMD4, PTGR3, PTN, PTPRS, PVR, PYDC1, PYY, RABL6, RANBP1, RASGRP1, RBMX, REP15, RFWD3, RGPD5, RGS1, RHNO1, RIMS2, RIPK4, RNASET2, RND1, ROBO3, ROCK2, RPS27L, RUNX1, S100A1, S100A2, SART3, SCAF4, SCX, SEC16B, SERP1, SERPINA2, SERPINF1, SETD7, SF3B3, SFN, SIRPG, SKI, SLA, SLC12A3, SLC16A4, SLC18A1, SLC1A2, SLC25A14, SLC25A3, SLC29A2, SLC30A3, SLC5A5, SLC67A1, SLU7, SMAD3, SMARCAD1, SMURF1, SNAP23, SNAPC2, SNCA, SNTA1, SNX3, SNX4, SOCS2, SOX10, SPDEF, SPOCK2, SRSF1, SSH1, ST3GAL4, STAM, STAMBP, STAT1, STRN, SULT4A1, SVIP, SYCP3, SYNJ1, SYP, SYT1, SYT8, TAF9B, TAOK1, TASOR, TBC1D4, TBK1, TBX20, TEK, TFAP2A, TFCP2L1, TFPI, TGFB1, TGFB1I1, TGFBR1, TGM2, THRB, TIMM8B, TIMM9, TLR10, TM4SF5, TMED10, TMEM230, TMF1, TNP1, TRAF6, TREM2, TRIM49D1, TRPA1, TSPO, TSPYL1, TTC5, TUBA1A, TYRO3, UBQLN2, ULK1, UPF2, USP30, VLDLR, WDR83OS, WNK1, WNT2, XPC, YWHAZ, ZAN, ZCRB1, ZFP36, ZNF205, ZNF260, ZNF331, ZNF385A

Column: mmc5.xlsx-h_all_v2022_1_Hs_symbols-Unnamed_484
Genes (377): ABCA4, ABHD12, ACACB, ACTB, ADA2, ADAMTS5, ADGRV1, ALDH1A2, ALKAL1, AMHR2, ANGPTL3, ANKRD1, ANKRD17, ANLN, AP1AR, APLP2, ARHGAP35, ARHGEF7, ARRB2, ASMT, ATAD3A, ATF4, ATF7IP, ATM, ATP13A2, ATP5F1A, ATP5IF1, ATP6V0E1, ATP6V1B2, BAMBI, BAZ1B, BBC3, BBS4, BHLHE22, BRMS1, BTRC, CA10, CACNA2D2, CAND1, CATSPER3, CAV1, CAV3, CBR1, CCDC110, CCDC88A, CCL21, CD274, CD28, CD33, CD36, CD40, CD46, CD47, CD58, CENPT, CEP63, CFL1, CFLAR, CHMP2A, CLEC12B, CNBP, CNOT4, CNOT6, COL4A5, CORO1B, CRBN, CSH2, CYB5R1, DAP3, DDX23, DEFB109B, DENND5B, DHX33, DRGX, DSG1, DUS3L, DYNC2LI1, EHD2, EID3, EIF4A3, ENPP1, EPB41L5, EVA1A, FAM20C, FCRL5, FEM1A, FEZ1, FGF19, FHL5, FOXM1, FURIN, GABRG1, GADD45B, GARNL3, GCGR, GCKR, GDF2, GDF9, GDI1, GGT7, GNAT2, GNPNAT1, GOLPH3, GPI, GPR33, GPR87, GREM1, GRIK1, GRIN2D, GUCA1A, H2AJ, HDAC10, HINFP, HLA-DRB3, HMGB1, HMGB3, HOXB4, HPD, HYAL1, ID1, ID4, IFNA1, IFNA17, IFNL1, IGFBP5, IL2, IL22, IL24, IL27RA, IL38, IL4, IL4I1, IL4R, IL5, IL9, INPP5E, ITGB1, ITPK1, JAK1, KANK2, KCNA6, KCNC2, KCNK13, KCNK5, KCTD17, KLHL20, KREMEN2, KRT8, KRTDAP, LAMA1, LAMTOR1, LATS1, LATS2, LCK, LDLR, LIF, LMOD1, LNPK, LRBA, LRP4, LRP8, LY9, LYN, LYRM7, MAD1L1, MAMSTR, MAP2K1, MAP2K5, MAPK8, MARVELD3, MAT1A, MCL1, MCM10, MED21, MFN1, MGAT4C, MLH1, MLST8, MMP11, MMP12, MPO, MRE11, MSL2, MSTN, MT1F, MTCH1, MYB, MYCBP, MYH9, NAGK, NALF2, NDUFA7, NEDD9, NFATC4, NHERF1, NPPC, NR3C1, NUAK2, NUCLEOLIN, NUMA1, NUP43, NUP54, NUP62CL, OAS1, OBSCN, ODF2, OGG1, OR10H2, OR2L2, OR4A16, OR4K1, OR51I1, OR52I1, OR52N1, OR7A17, OSBPL3, P2RX1, P2RX5, P2RY1, PAGR1, PARN, PCDHB13, PCDHB3, PCLAF, PCM1, PCSK6, PDE4B, PDE4DIP, PDE5A, PDGFC, PDK1, PDZD11, PER2, PEX6, PF4, PFKFB2, PFN1, PGF, PHAX, PHB1, PICALM, PIK3CB, PINLYP, PKDCC, PLA2G3, PLAC8, PLEK2, PLOD1, PMF1, PODXL2, POFUT2, POLE3, POLR2D, PPP1R12A, PPP3R1, PRAME, PREX2, PRICKLE3, PRKG1, PRNP, PSMD7, PTAFR, PTK2, PTPN18, PTPN9, PURG, PYROXD2, RALGPS1, RB1, RBM8A, RCC1L, REST, RGMA, RGS2, RHOB, RHOBTB2, RIPK1, RNF207, ROBO2, RPL30, RRP8, S100A3, S100A5, SCARB1, SCCPDH, SCO2, SCRN1, SCRN3, SDHD, SESN2, SF3B1, SGCA, SH3RF1, SIGLEC11, SKIL, SLC12A4, SLC16A3, SLC18A2, SLC1A3, SLC2A4, SLC30A4, SLC4A4, SLC6A1, SLC8A2, SMC1A, SMURF1, SNAPC3, SNX3, SOD1, SOS1, SOX15, SOX8, SPTBN4, SRGAP3, SRSF4, SSH2, STC1, STX1A, SYT1, SYT4, SYT7, TACC1, TALDO1, TAOK3, TAS2R3, TERT, TESPA1, TEX14, TFAP2B, TGDS, TGFB1I1, TGFB2, TGFBR2, THPO, THRA, THTPA, THY1, TICRR, TIMM8B, TMEM43, TNF, TNFSF4, TNIP2, TNP2, TRAPPC4, TRPM2, TSKU, TTF1, TTLL1, TUBA1A, TUBA1C, TUBA8, TYMS, TYROBP, UBE2S, UBQLN1, UBR5, ULK2, UNC80, UNG, USP14, VAMP1, WDR62, WFDC1, WHRN, WNK4, WNT2, WNT5A, WRN, XPR1, YEATS4, YY1, ZFYVE26, ZNF227, ZNF500, ZNF546, ZNF589
